Paper: PMC12874747
Gene lists read by software from the paper's tables and supplementary files (Rummagene). Names were converted to human gene symbols, whatever the organism studied; row order is not kept.

Column: 12964_2025_2617_MOESM2_ESM.docx-0-Supplemental_Table_1_Primer_sequence_of_qPCR
Genes (8): ACSL3, SLC3A2, CXCL9, CXCL10, IGF2BP3, GPX4, CCL5, SLC7A11

Column: 12964_2025_2617_MOESM2_ESM.docx-1-Supplemental_Table_2_USP5_interacting_proteins_pulled_down_by_USP5_IP_mass_spectrometry_from_SU-DHL-4_cell_line
Genes (11): CSDE1, UPF1, RBM14, ATXN2L, LARP1, CLTC, USP5, SFPQ, IGF2BP3, NUFIP2, CNOT1
